Paper: PMC3261702
Source: Rummagene, which extracts columns of genes from supplementary tables. Genes are given as human symbols even where the study used another organism, and not in the table's order.

Column: msb201183-s7.xls-Sheet3-Unnamed_3
Caption: Supplementary Table S6Higher confidence network. Interactions from literature (MINT) and determined in this work (labeled ‘in this work’)
Genes (210): GNAT1, S100A8, ANXA2, PKM, TUBA1A, ACTN4, HPCAL1, GAPDH, PDE6C, MAP2, CS, SAG, PGK1, PGD, MKNK2, CLTC, NSFL1C, SKP1, YWHAB, FKBP2, EZR, PAFAH1B3, CCT8, SYNJ1, GRK1, ATP2B1, HSPA8, MYH1, GSN, YWHAG, HSPA1L, ARHGDIA, TUBA1C, HSPA1B, TUBB, TUBB4B, UQCRC2, TALDO1, MDH2, PPIA, ATIC, CTNNB1, TPM2, MAP1B, TFRC, AP1B1, ATP5F1B, CTNNA1, ACLY, PRKCD, PACSIN1, MAPK1, HSPB1, RAC2, TPI1, CAMK2D, ATP5F1C, CANX, RHO, RAB7A, ACTG1, ATP5PF, JUP, CHMP6, RGS9, CA2, IDH3B, BSG, PPEF2, PGAM1, HSPA9, YWHAE, IDH3A, MYL6, RAB4A, RAB3D, TUBB2A, KRT8, PDE6B, P4HB, ACTN2, RALB, SPTBN1, RAB5A, GAP43, ATP1A3, NSF, RAB6A, TXN, ATP6V1B1, RCVRN, TUBA1B, TUBA4A, FASN, KRT6B, YES1, GPI, YWHAQ, HSP90AB1, ADD1, USO1, CALML3, RP2, APOE, CAMK2A, PPP2R1A, RDX, PSMA6, SNCA, PRKCA, CRMP1, DNM1, PSMA7, PRDX3, GNB1, VAMP2, HSP90AA1, ACTB, VIM, DCTN1, GDI1, ENO1, RAB11A, GNB5, UQCRC1, ENO2, ATP1A1, PFN2, S100A7, CALR, NDUFS1, ACTA2, NIPSNAP1, ARRB2, DNM2, GNB3, CFL1, PRKACA, SPTB, HSPA6, GNGT1, ATP5PD, CYB5A, RAB1A, TUBB3, PRKCB, GDI2, SLC25A3, HSPE1, KRT5, VAMP1, CKMT1A, RAB3A, ATP6V1E1, PAFAH1B2, SYN1, AIFM1, STIP1, GFAP, PPP3R1, CHMP4B, ACTN1, NIPSNAP2, CCT6A, VCP, EPB41L2, LDHB, ATP5F1A, NME2, PEBP1, CAV1, MYH10, CCT3, GUCA1A, RALA, CALM1, ROCK2, PDCD6IP, HSPA5, TCP1, GNB2, SNAP23, PFN1, GLUL, ALDOA, RAB8B, YWHAZ, CKM, PRKCE, ADK, S100A9, CNGA1, MAPT, UCHL1, PDIA3, CYC1, NDUFV2, HSPD1, CASP8, PRKD3, PDE6D, PFKM, ATP6V1B2, ARL1, NME1, PRKD1, PDC, PRDX2, STXBP1, STX4

Column: msb201183-s7.xls-Sheet3-Unnamed_5
Caption: Supplementary Table S6Higher confidence network. Interactions from literature (MINT) and determined in this work (labeled ‘in this work’)
Genes (188): PRKCE, PDIA3, PEBP1, SLC4A4, DCTN1, CCT3, ARRB2, ATP5F1A, ARL3, SAG, RAB7A, CALM1, HADHA, CTNNB1, STXBP1, STX4, AIFM1, ENO3, ARHGDIA, AMPH, PACSIN1, RAC1, UQCRC1, KRT5, CASP8, ATP5PF, TUBB3, NIPSNAP1, TUBA4A, APOE, RAP1A, CKB, SKP1, S100A9, CFL1, JUP, CTNNA1, CRMP1, GNAT1, VDAC1, MDH2, VSNL1, PFKL, ACTA2, TUBA1A, MAPT, RAB1A, CLTC, ATP5F1C, SLC25A3, EZR, TUBB, HK1, CKMT1A, RAB6B, HSPD1, MYO6, RHOB, TUBA1C, CYCS, PPP2R1A, PGAM1, PKM, CALML3, DNM1, HSPA6, TALDO1, RAB11A, NME1, MYL6, ARFGEF1, RTN4, PRKCA, GRK1, YES1, GNB2, ACTN2, GNGT1, CAMK2D, HSPA1B, ATP5PB, STIP1, VCP, PRDX2, P4HB, RAB13, YWHAH, CNGB1, PRDX3, PSMA6, TF, PDE6G, ACTN1, UQCRC2, HSPA9, YWHAZ, NCALD, DNAJC5, GAPDH, PRKD1, RAB8B, PRKCD, PGD, GDI1, HSP90AB1, HSPA4, ATIC, PRDX1, ATP2B1, SLC25A6, NIPSNAP2, YWHAQ, PFKP, NAPB, ATP1B1, GFAP, RAB11B, ARL1, HPCAL4, CCT6A, NSF, RAB3A, PRKACA, RHOA, ATP6V1E1, ATP6V0D1, NSFL1C, HSPA1L, ARF4, RGS9, SYN1, PPP3R1, ACTB, CPNE1, S100A7, CAMK2A, ATP5PO, PDE4B, TUBA1B, CCT8, PPME1, MKNK2, RAB2A, CALR, MAPK1, GNB1, IDH3A, GNB4, YWHAG, PSMA8, VAMP2, ACLY, HSPA8, TUBB2A, GNB3, YWHAB, CDC37, DPYSL2, CHMP4B, AP1B1, MYL1, TCP1, YWHAE, EPB41L1, PAFAH1B3, PDE6C, HSP90AA1, PDC, ACTG1, HSPA2, TTC8, HSPA5, FASN, TPI1, SPTAN1, CCT2, GDI2, CAV1, GUCY2D, TPM1, HSPE1, GLUL, TUBB1, PPP3CA, TUBB4B, PDCD6IP, VIM, PPIA

Column: msb201183-s4.xls-Sheet2-Unnamed_2
Caption: Supplementary Table S3Interactions from literature among the proteins of the initial proteome
Genes (386): CALU, GNGT1, SYNJ1, RBBP4, BSG, SLC2A1, ACLY, RAB10, ANPEP, SLC16A1, PKM, PDIA3, DPYSL2, PRKCE, PDE6D, RHO, MKNK2, STX1A, NT5E, RP2, CSTB, LMAN1, PDE6G, MARCKS, NDUFS1, PPP2R1A, GSTM3, PARK7, OAT, MAP2, YWHAG, AK1, SPARC, LDHB, MDH1, PCMT1, MIF, HBA1, GAPDH, BASP1, NAPB, RHOA, TUBA4A, CCT8, PEBP1, PPIA, GPI, UBE2N, PFN1, UCHL1, SNCA, CPNE1, TUBB, ATP2B1, DNM2, GAP43, TUBB3, CRYAB, SLC24A1, IDH3A, NUCB2, CRYAA, BCAP31, SOD1, SIRT2, SEMG1, CD46, PDC, TKT, TF, PPEF2, CHMP4B, APOD, STXBP5, LDHA, HSPD1, PRKCB, SNAP25, SH3GL2, HSPA6, A2M, PRDX2, SYN1, SNAP23, HADHA, CTNNA1, CTNNB1, SPTBN1, VCP, KRT6B, ARL3, PDE6A, GNG7, CASP8, ANXA5, S100A9, HSP90AA1, GNB5, SPTB, PFN2, RGS9BP, PDIA4, CCT2, PGK1, EZR, ATP1B1, FASN, HNRNPA2B1, CANX, MTX2, ATP5PB, RPL23A, VIM, ACTN2, TCP1, HSP90B1, CAMK2A, SKP1, SV2A, YWHAZ, GOT2, STX3, CYB5A, STXBP3, S100A8, ATP6V1B1, PCBP2, VAMP2, ATP6V1E1, EIF4H, CKM, NUCB1, SYT1, TUFM, ATIC, ARHGDIA, PSMA8, RAB6A, PRKCA, RAB1A, SCP2, VDAC2, ATP6V1A, FKBP3, ARF6, GNAZ, ADD1, RAB8B, SAG, ACTG1, RCVRN, GNAI1, GDI1, PPP3R1, KRT8, MYH1, CCT6A, H1-4, CFL1, AP1B1, IGLL1, ST13, ATP5F1C, DCTN1, HBB, KPNB1, STX4, HNRNPK, GNAI2, USO1, UNC119, HSPA8, MYO6, ARR3, TUBB4B, PRKCD, CYC1, PFKP, H4C15, HNRNPA1, PPIB, RDX, NIPSNAP1, STXBP1, NME1, RAC2, ALDOA, PFKL, CTSD, APOE, PGAM1, TFRC, GOT1, CAND1, GLUL, ENO1, MAPT, NPEPPS, CRYBB2, GSN, HSPA1L, ATP1A1, MDH2, RAB4A, PRDX5, SLC25A4, PRKACA, DCTN2, EEF1B2, PAFAH1B2, RPS3, PRDX3, MANF, ATP5F1B, COPA, CNGA3, RBP3, RAC1, VAMP1, RAP1A, RBP1, HSPE1, GNA11, PACSIN1, ANXA4, HSPA2, CNGA1, NSFL1C, ATP6V1B2, OPTN, HMGB1, CCT3, NDUFV2, CA2, HSPA9, PRKCQ, ADK, GFAP, GDI2, GNB1, PAFAH1B3, HSP90AB1, YWHAB, NIPSNAP2, RAB7A, RGS9, CHMP6, ALDH2, ATP5PD, GCN1, TPM1, GNB3, GANAB, YWHAH, AIFM1, AARS1, PDE4B, ENO2, ALB, ARRB2, CSNK1A1, MAPK1, LGALS1, ENO3, EEF1A1, GNAO1, CS, HSPA5, ARL1, SNAP91, HK1, PHB1, MAP1B, LYPLA1, ALDOC, UQCRC1, CRMP1, RAB3A, RPS4X, YWHAE, TUBA1B, FKBP4, TARS1, TXN, EPB41L2, RAN, PSMA6, RPS7, YBX1, MOGS, ACTB, ARF4, SLC25A5, NCALD, CLTC, ANXA2, FKBP2, RAB6B, HPCAL1, ATP1A3, LAMTOR5, ATP5PO, YES1, PCBP1, S100A7, NSF, CALML3, ERP29, UBA1, CAMK2D, RALB, VSNL1, VDAC1, RAB3D, SYNCRIP, CLIC1, STIP1, ACTA2, ATP5F1A, SLC25A3, LAMTOR1, GNAT1, FLG2, NUCLEOLIN, AMPH, PPP3CA, VAT1, TPI1, CAV1, CALM1, ACTN1, KRT5, P4HB, RAB5A, SPTAN1, CALR, HSPA1B, CNP, MYL6, UQCRC2, KRAS, QDPR, MYH10, HPCAL4, ROCK2, PGD, CKMT1A, CSRP1, RALA, HNRNPA0, SLC25A6, EEF2, HSPA4, HSPB1, ATP12A, ANXA1, YWHAQ, GRK1, GUCA1A, JUP, NME2, ACTN4, AHCY, RPLP2, PRDX1, PRKD1, SNCG, PSMA7, MYL1, DNM1, TPM2, TALDO1, TUBB2A, IDH3B, GNB2, PDCD6IP, IMMT, ATP5PF, DLST, RAB11A, TPD52, COL1A1, PRKD3, TUBA1A, HNRNPD, PFKM

Column: msb201183-s4.xls-Sheet2-Unnamed_4
Caption: Supplementary Table S3Interactions from literature among the proteins of the initial proteome
Genes (323): PFKL, ST13, PSMA6, HK1, TUBA1C, ALDOC, FKBP3, PDE4B, MKNK2, AHCY, GUCY2D, PGD, RPS4X, RAB35, LDHB, MDH2, CKMT1A, RCVRN, RAB6B, DCTN1, HEBP1, EEF1A1, ACTG1, SIRT2, RGS9, GNB4, NDRG1, PGK1, NAPB, ARL1, ANXA1, VAT1, CNGA3, AARS1, TUBB, NME2, CHMP4B, PRKCQ, MAPT, DNM1, ARHGDIA, HSPB1, HSPA2, PARK7, TUBA4A, EIF4H, ATP6V1B2, RNF11, GNB1, GDI1, TUBA1B, ACTA2, ATP5F1B, KRT5, PRKCD, STIP1, STX1A, TUBA1A, HSP90AB1, FKBP4, NME1, YWHAE, STXBP5, ERP44, PPME1, SPARC, ATP5PB, CRYAB, SLC4A4, ATP1A3, YWHAB, GNGT1, HSPA6, HPCAL4, HSPA1L, APOD, FAM234A, ARRB2, CPNE1, SYT1, TPD52, ACLY, ATP6V1B1, RBBP4, CTNNB1, ACTN2, BCAP31, ANXA7, RAB1A, IDH3A, CNP, RAB3A, DLST, CNGB1, CTNNA1, ATP6V0D1, RAB2A, MYH1, PRKCB, MAP2, VIM, VSNL1, SLC25A5, SYN1, ADK, HSP90AA1, NIPSNAP2, VDAC2, ATP2B1, EPB41L1, VCP, CSRP1, SH3GL2, ALDOA, HNRNPAB, GSN, PCBP1, GNB2, MDH1, GCN1, CAND1, PPP2R1A, NUCLEOLIN, ACTB, EEF1B2, STXBP1, RAB8B, RPS7, CRYBB2, CYC1, GNAI1, APOE, GNA11, CRB1, NIPSNAP1, GAPDH, HBA1, UCHL1, HNRNPA2B1, AK1, ACO2, HSPA8, HPCAL1, CCT6A, PRKCA, ACTN1, HSPA4, DNAJC5, RPS3, VAMP2, UQCRC2, GUCA1A, CCT8, ATP1A1, DPYSL2, S100A9, SLC16A1, MYL6, CRMP1, PCBP2, CAMK2A, GANAB, SPTAN1, SV2A, AIFM1, PRKACA, RAB10, PFKP, VDAC1, ANXA2, UNC119, EZR, CKM, IMMT, ATP5F1C, SLC25A6, NCALD, CCT2, PRDX3, PRDX1, RAN, PSMA8, TUFM, YBX1, STX4, TPI1, RALA, ATP5PF, MAPK1, GPI, FLG2, AMPH, ARF4, P4HB, NSF, TKT, CACNA2D2, ATIC, RAB7A, HNRNPA0, PGAM1, TUBB3, CANX, YES1, PRKCE, SLC25A4, SAG, SKP1, PHB2, CAMK2D, ARR3, PKM, PHB1, SH3BGRL2, PDE6B, HNRNPD, TUBB2A, YWHAG, GFAP, TPM1, STX3, UQCRC1, TCP1, YWHAQ, GDI2, HSPD1, GOT1, TF, ERP29, HSPA1B, NUCB1, ATP12A, COPA, CSNK1A1, CALM1, PCMT1, ANPEP, CDC37, ALB, ATP6V1A, GNAT1, ATP5PO, PPP3CA, ADD1, TTC8, PACSIN1, AP1B1, HSPA9, MIF, RCN1, TUBB4B, CRYAA, YWHAZ, CASP8, PPP3R1, IGLL1, PAFAH1B3, FASN, SLC25A3, ENO3, PDCD6IP, PDIA3, YWHAH, SNCA, CAV1, EEF2, MARCKS, S100A7, RHOA, SNAP25, RAC1, SPTBN1, RHOB, RAB9A, ANXA6, MYH10, TALDO1, CCT3, NDUFS1, CKB, PRKD1, HNRNPA1, DNM2, CYCS, PPIA, RPL23A, LAMTOR1, NPEPPS, ATP6V1E1, GLUL, HSPA5, GRK1, BASP1, CNGA1, HNRNPK, ARFGEF1, MOGS, CD46, KPNB1, CLTC, ARL3, FSCN1, NSFL1C, H4C15, PEBP1, PDC, ATP5F1A, RTN4, TLN2, TUBB1, HSPE1, RAP1A, TARS1, CFL1, OAT, PRDX2, RAB11A, PRDX5, HADHA, CSTB, RPLP2, CALR, MAP1B

Column: msb201183-s8.xls-Sheet1-Unnamed_2
Caption: Supplementary Table S7Kinase Predictions using Netphorest
Genes (109): PRKCA, SLC24A1, ABCA4, GNB3, MARCKS, PRKCE, RAB35, NCALD, CAMK2D, GNGT1, SPTBN1, ARR3, HPCAL4, ARL3, RAB2A, ACTA2, PPEF2, PDE6B, SAG, RAB4A, RBP1, ACTB, RALA, MYL1, S100A9, RP1, GNB4, RAB11A, RAB8B, GDI2, TPM1, RAB7A, MYL6, PDE6A, GNB1, MYH1, ARF4, GNAT1, RHO, GUCY2D, PRKCD, PRKCB, CALML3, HPCAL1, RAB3D, ACTN2, RAB3A, RCVRN, PDE6D, PPP3CA, RHOB, ATP2B1, RAB11B, GUCA1A, RALB, PRKCQ, ARL1, S100A8, RPGR, RGS9, ROCK2, CALM1, RAB1A, RAB5A, TPM2, GAP43, IDH3A, RAB6B, GNB5, DPYSL2, RAC2, GNB2, MYO6, GDI1, RHOA, ARHGDIA, RLBP1, RDH8, GRK1, PPP2R1A, VDAC2, RGS9BP, ARF6, PDE4B, RP2, CFL1, S100A7, ACTN1, SPTAN1, MAPK1, CNGB1, ACTN4, PPP3R1, PDC, RAP1A, RAB9A, RAC1, ACTG1, KRAS, RBP3, MYH10, CNGA1, CLIC1, PDE6G, CAMK2A, ARFGEF1, IDH3B, RAB6A, PRKD1

Column: msb201183-s2.xls-Supplement_MS_Data-Unnamed_1
Caption: Supplementary Table S1Proteins identified in ROS using OrbiTrap-LC-MS/MS
Genes (370): RAB2A, BBS2, BBS1, GNAT1, S100A16, PAFAH1B2, TAGLN3, SLC1A3, SLC4A4, PRDX2, RDH8, ARHGDIA, STX1B, CA2, RTN1, ATP1A2, STX4, CSTB, RAP1A, PPP3CC, BCAP31, RAB11A, GNAO1, UCHL1, PDE6C, PDE6A, PPIA, SLC24A1, HPRT1, OPN1MW, CANX, CD81, HSPA1A, CTNNB1, CALB2, GOT1, LPCAT2, GAP43, TAGLN2, TXN, MFGE8, ERP29, AP2B1, SCP2, VAMP2, DNM1, RAB21, SOD1, SNCG, BBS5, KPLCE, TUBB1, ACTN2, GANAB, PPP3R1, ERP44, MYH2, MRAS, DPYSL3, SLC2A1, SYN1, RBP1, VCP, MARCKS, AK1, CLIC1, RS1, UBL3, GUK1, ACLY, ATP8A2, SLC25A3, PARK7, PPP3CA, FKBP2, TUBA1A, ACTN4, EIF4H, EPB41L1, PDC, CD46, PALM, PDIA6, CKM, TUFM, S100A14, HNRNPK, SPTB, NCAM1, DCTN2, CS, NDUFV1, GLUL, RALA, PPA1, GLG1, MYL1, SLC25A4, FKBP3, VSNL1, ATP5IF1, ANXA7, ENO1, MTPN, ATP2B1, PRDX1, CRK, SLC44A1, PDE6B, CCT2, CFL1, GNGT2, TM9SF2, FASN, BASP1, ARL8A, HK1, ARL13B, BBS9, ATP6V0D1, RCN1, ATP5PB, RTN4, YWHAG, NAPB, STXBP3, ABAT, ARL3, ENO2, ARF6, ATP1B1, GDI1, SV2A, RLBP1, OPN1SW, FKBP4, GCN1, ATP5F1C, SERPINH1, ANKRD33B, SNCB, CRYAB, CDC37, CSTA, RAB18, FSCN1, PRPH2, ARR3, GLUD1, SLC25A5, SEPTIN11, GUCA1A, SNAP91, SPARC, ANXA6, ANXA1, NAPA, PDIA4, GNG11, CLIC6, EPB41L2, PIP, KRIT1, MYH13, TBCA, STX3, NUCB2, PKM, CLTC, LAP3, SAG, SPTAN1, ST13, IDH3B, RAB10, LGALS1, MDH2, PSMA8, SLC12A5, PDCD6IP, GSN, CACNA2D1, S100A9, ANXA2, ATP5F1A, PCBP1, GNB2, P4HB, HADHA, VDAC1, CISD1, ARL6, CPLX3, SLC16A1, S100A7, SEPTIN7, RAB1A, GNAI1, MDH1, ABCA4, TFRC, CACNA2D2, SYT1, CAMK2A, ANPEP, VIM, ATP5F1B, PFN1, RBP3, ANXA5, RCVRN, GNB3, GNB1, STX7, RHOB, AHCYL2, COX4I1, RAB35, PRDX5, SH3GLB2, TTC8, CYB5A, ATP6V1B2, UNC119, RHO, PLEKHB1, RGS9BP, COL1A1, ATP12A, MAPT, ALDH6A1, RDH12, DDAH2, ATP6V1A, DBI, CEND1, CRYBB2, CLIC4, ROM1, S100A8, CDHR1, CSN1S1, ATP2B2, RAB5C, RAB3A, KRT33A, GFAP, PSMA6, PTGDS, ACYP1, TPI1, KRT86, STXBP1, GPI, SEC22B, CHMP4B, RAB1B, RAC1, EZR, RAB7A, CAV1, GRK7, SNCA, HSPA5, CNRIP1, CALR, PCMT1, TF, TXNL1, GAPDH, TMEM63B, AMPH, CTSD, HSPA8, CNGA1, PRDX3, CADM2, PPME1, GSTP1, ANXA11, YWHAB, GNAI2, FLG2, OPN1LW, HSPD1, LAMTOR1, RAB5A, RAB6A, NSF, SPTBN1, DDAH1, GUCY2D, AHNAK, RAP2A, GNB5, JUP, TPM1, ACTN1, OAT, PRKCA, MYH1, RGS9, GALM, CSRP1, GPX4, ALDOC, HSP90B1, ATP1A3, HPCAL1, TUBB2A, ATP2A1, RHOA, DPYSL2, HSPA4, WDR1, ACO2, SNAP25, LDHB, FBXL20, TUBA1B, HSPA9, ATP6V1B1, GOT2, HSP90AA1, IDH3A, ATP5PO, GNGT1, ATP6V1E1, TST, TUBB, NUCB1, EEF1A1, PFKM, PGM1, DNAJC5, RAB5B, NSFL1C, SLC24A2, PITPNA, PPIB, CKB, POTEE, MAP2, ATP1A1, PDIA3, ATP5PF, GPM6A, CNGB1, PRKCE, PEBP1, YWHAE, ANXA4, SEMG1, RALB, ATP6V0A1, NTM, MAPK1, CNGA3, ALDH2, CALU, GNAT2, RAB3C, KRT83, GRK1, KRT33B, CNPY2, BBS7, TUBB4B, ENO3, CRMP1

Column: msb201183-s3.xls-Proteins_annotation-Unnamed_5
Caption: Supplementary Table S2List of all proteins annotated by gene ontology (GO)
Genes (431): HMGB1, NUCB1, KRT5, CANX, STXBP1, FKBP2, ACTG1, MOGS, MARCKS, EEF1A1, ATIC, HSPA9, H1-4, SPTB, UQCRC1, GUCA1A, ANXA6, PRDX5, RNF11, S100A8, QDPR, PPIA, NAPB, RGS9BP, VCP, GNA11, GOT2, ERP44, LAMTOR1, MAP2, H4C1, ENO2, TPM1, LDHA, RALB, PFKM, ALDH2, FSCN2, HNRNPD, SPTAN1, GAPDH, HPCAL1, FKBP4, GFAP, HNRNPAB, DCTN2, STX3, CALR, HSP90AA1, HADHA, SCP2, CAV1, VAT1, MTX2, UBA1, RBP1, ACLY, ST13, RAB4A, RPS3, TCP1, GPI, CA2, SEPTIN11, YWHAZ, UNC119, OPTN, MYO6, DNM1, CRMP1, MKNK2, CALM1, SLC25A6, VAMP2, CCT6A, GRK1, PRKCB, RGS9, SYNCRIP, LDHB, OAT, AP1B1, CSNK1A1, ERP29, NT5E, RBP3, SNCG, CS, NME1, NSF, GNB5, CNGA3, HSPA2, CACNA2D2, IDH3B, CALU, MDH1, PDIA3, CRYAA, ATP5PF, ANXA7, SV2A, EPB41L1, SLC4A4, GOT1, CCT2, COPA, SPARC, PARK7, RAC1, FKBP3, PRKCQ, ATP5F1C, GNAI1, UBE2N, NSFL1C, ROM1, SLC24A1, GDI2, NME2, SEPTIN7, RAN, ANPEP, CRYAB, KRAS, CRB1, SOD1, YBX1, SLC25A3, RAB11A, EEF2, UQCRC2, PRDX3, GNB3, CLTC, DCTN1, ATP5F1A, RPLP2, VIM, CNP, SPTBN1, VDAC1, RTN4, PRDX2, HSP90B1, S100A7, STIP1, RLBP1, CKB, MYL1, PSMA6, ADD1, ENO1, ALDOC, TPI1, RAB11B, SNCA, PFKL, PDE4B, CRYBB2, ROCK2, TUBB, SH3BGRL2, YWHAH, TF, GNB1, PACSIN1, MAPT, NIPSNAP1, ATP6V1E1, HEBP1, IGLL1, CLIC1, SNAP91, MAPK1, FAM234A, GDI1, ATP6V1B1, RAB6A, MAP1B, ENO3, ACTB, GNGT1, NPEPPS, HSP90AB1, ATP5PB, HSPB1, CKMT1A, PAFAH1B3, CCT8, CCT3, ACTN1, KRT8, TTC8, PRDX1, RPS7, CFL1, DNAJC5, ATP1B1, A2M, SLC25A5, GNG7, IDH3A, ATP6V1A, SH3GL2, PDE6B, PPP2R1A, PDE6D, ATP1A1, ATP5F1B, CTNNA1, ATP12A, PCBP1, CD46, PAFAH1B2, GNB2, GNAT1, PKM, PDE6G, PPIB, PRKACA, CHMP6, PDIA4, UCHL1, MDH2, ANXA1, EEF1B2, HSPA8, BSG, AK1, TFRC, P4HB, ANXA2, STX1A, FSCN1, ACTA2, RAB7A, CHMP4B, CDC37, IMMT, TUBA1B, SNAP25, HBA1, VAMP1, SAG, NIPSNAP2, PDCD6IP, ATP5PD, YWHAE, GNAI2, STXBP3, RAB6B, TXN, LMAN1, PRKCA, PGD, SNAP23, CYCS, NDUFV2, ATP2B1, RPL9, RPL23A, USO1, GSN, TUBA4A, EPB41L2, ATP6V0D1, ALB, PFN1, VSNL1, LGALS1, TARS1, SLC16A1, TALDO1, CSTB, CYB5A, ATP1A3, MIF, YWHAG, PCMT1, TUBB1, STX4, ARF6, GNAO1, RAB2A, SLC25A4, BASP1, NCALD, PDE6A, TUBB2A, RAB35, RAP1A, RPS4X, GANAB, PGK1, RAB5A, ACTN2, CNGA1, TUBB4B, GLUL, MYL6, TKT, HSPD1, AHCY, RP2, SLC2A1, MYH1, CKM, RCVRN, PRPH2, HNRNPA1, RAB3A, ABCA4, PFN2, PGAM1, ARFGEF1, AIFM1, CSRP1, MYH10, KPNB1, TLN2, S100A9, ARHGDIA, DPYSL2, RCN1, HSPA1L, PFKP, GCN1, PEBP1, ARF4, HPCAL4, APOE, GNB4, PPME1, RAB3D, VDAC2, PPP3CA, LYPLA1, ACO2, BCAP31, TPM2, HSPA6, AHCYL2, CAMK2A, TUBA1A, YWHAQ, CTSD, MANF, GSTM3, TPD52, RHOA, PPP3R1, ARL3, ARL1, RAB8B, RDH8, STXBP5, CNGB1, TUBA1C, NUCLEOLIN, ATP5PO, RHOB, PDC, HNRNPA0, SKP1, SYN1, ACTN4, GUCY2D, HSPA4, HBB, PRKD1, DLST, RAC2, AARS1, ADK, APOD, SYNJ1, HNRNPA2B1, HSPE1, PHB2, RDX, NDRG1, FASN, NDUFS1, PRKCD, PCBP2, SIRT2, CYC1, RHO, ATP6V1B2, SEMG1, RAB1A, PRKCE, ARR3, GNAZ, SYT1, GAP43, HSPA5, FLG2, TUFM, CAMK2D, CALML3, JUP, RP1, RBBP4, CPNE1, ANXA5, CASP8, RAB10, CAND1, AMPH, DNM2, PPEF2, HK1, COL1A1, RAB9A, PSMA7, HSPA1A, RALA, ALDOA, PHB1, PSMA8, YES1, YWHAB, ANXA4, HNRNPK, TUBB3, LAMTOR5, EIF4H, PRKD3, CTNNB1

Column: msb201183-s6.xls-domAnalysis_PFAM_final-Unnamed_2
Caption: Supplementary Table S5Prediction of domains using Pfam
Genes (349): YES1, AHCY, PRDX1, OPTN, ARF6, TUBB, FASN, MOGS, CALR, TPM1, HPCAL1, ENO2, DCTN1, ACO2, CA2, HSPA1L, RCN1, CALU, ARRB2, RP2, MDH1, ATP6V1B1, GLUL, PAFAH1B3, ATP2B1, CSTB, PDC, SNCA, ANXA6, ENO3, RHOA, ARFGEF1, HSPA8, RAB9A, PRKD3, PFKP, ATP6V1B2, NPEPPS, CHMP4B, HSPD1, SYNJ1, HSP90B1, SNAP23, RAB5A, PSMA8, ANXA5, STXBP3, FSCN1, PKM, COPA, ATP5F1B, SEPTIN7, TUBA4A, MYO6, ATP1A1, BASP1, ACTG1, NME2, PRKCB, HK1, CCT8, DNM1, ATP5PB, SPTAN1, GRK1, UQCRC2, MAPK1, NUCB1, RLBP1, ANPEP, APOD, CTNNA1, PPIA, RAB35, CYB5A, DLST, HSPA4, CCT2, CKB, KRAS, TUBB2A, MYH10, RAB8B, ACTB, RAC1, ATP6V1E1, ACTN2, HSP90AB1, P4HB, YWHAZ, SLC16A1, MAPT, TPM2, VIM, DPYSL2, PRKCD, STIP1, PAFAH1B2, PRKACA, PRKCQ, NIPSNAP1, CALML3, CTNNB1, DCTN2, GUCY2D, CFL1, AK1, NDRG1, IDH3A, GNGT1, CTSD, ATP6V0D1, SYN1, PDE6B, HSPA6, CLIC1, ATP5PF, GSTM3, RAP1A, MAP1B, VDAC2, FKBP2, GDI1, AP1B1, SPTB, HSPE1, PDE6G, PRKCE, RALB, CCT3, GUCA1A, TUBB3, SPTBN1, RTN4, RAB3A, IDH3B, CRMP1, CASP8, TLN2, MYL6, ARR3, TKT, LAMTOR1, HSP90AA1, NCALD, RAB11B, TUBA1A, PFKL, EPB41L2, RP1, PRKD1, PARK7, CS, HADHA, ARL3, PDE4B, SNCG, PFN1, PDE6A, RAB3D, PDIA4, GPI, HSPA9, DNM2, ATP12A, SEPTIN11, RAB6A, GANAB, ANXA4, JUP, CAND1, CPNE1, PRDX3, KRT8, ATP5F1A, CAV1, CHMP6, HSPA2, CNGB1, RHOB, NUCB2, RBP1, PRDX5, MAP2, GOT2, RDH8, UCHL1, UBE2N, PPP2R1A, SNAP91, GFAP, YWHAB, ATIC, CYC1, CALM1, PRPH2, LDHA, RCVRN, USO1, ABCA4, GNB5, ST13, SLC25A3, ARF4, EPB41L1, RAC2, RBP3, VAMP1, TCP1, GNB1, BSG, VCP, RAB7A, GAP43, DNAJC5, CLTC, YWHAE, ATP5F1C, CCT6A, MANF, PEBP1, CKMT1A, LYPLA1, MKNK2, TFRC, GOT1, SKP1, S100A8, VAMP2, CYCS, HSPB1, HSPA1A, ALDOA, RAB4A, SCP2, RAB2A, NSF, ACTN4, EZR, CDC37, QDPR, ATP5PO, FKBP3, TALDO1, ATP5PD, CKM, TUBA1C, HPCAL4, GNAT1, FKBP4, SAG, RGS9BP, NME1, SLC2A1, TUBB1, ANXA7, AIFM1, ANXA1, PFN2, PACSIN1, YWHAG, RHO, KRT5, GSN, VSNL1, UQCRC1, PPME1, PGK1, GDI2, RGS9, ENO1, ACTA2, SLC4A4, YWHAQ, ANXA2, S100A7, ATP1A3, ERP29, PRDX2, RAB6B, ATP6V1A, SLC25A6, PSMA7, NDUFS1, PPEF2, TF, NIPSNAP2, NSFL1C, ARHGDIA, STXBP1, PPP3R1, HSPA5, PCMT1, ROCK2, PDIA3, CANX, GNB2, RAB1A, RALA, SIRT2, MARCKS, SH3BGRL2, PDE6D, PPIB, PPP3CA, RDX, CRB1, SLC25A4, PSMA6, LMAN1, ROM1, MYH1, TUBB4B, PFKM, TXN, GAPDH, CAMK2A, PGAM1, ADK, ARL1, AHCYL2, FLG2, YWHAH, PRKCA, ACTN1, S100A9, UBA1, MYL1, ATP1B1, NT5E, ACLY, APOE, PGD, TUBA1B, GNB3, RAB11A, NDUFV2, VDAC1, LDHB, ALDOC, TPI1, ADD1, SLC24A1, MDH2, PDCD6IP, STX4, GNB4, CAMK2D, CNGA1

Column: msb201183-s5.xls-Sheet2-Unnamed_2
Caption: Supplementary Table S4Structural evidences from X-ray, homolog structures, 3DID and InterPReTS
Genes (193): HSPA8, GNGT1, YWHAB, SPTB, ATIC, GNB1, TUBB, ATP5F1A, RALA, RHOA, DNM1, ARF4, CKM, CALM1, PRDX3, MYH10, S100A7, HPCAL4, CCT6A, PRDX2, GRK1, PRKCD, ATP5PD, PPP3R1, MYL6, PDC, CTNNB1, MKNK2, ATP6V1B2, HSPA5, CYC1, SAG, CTNNA1, TKT, RGS9, CCT2, VSNL1, GUCA1A, PSMA8, HSP90AA1, SPTBN1, LDHB, PSMA7, PPIA, GAPDH, PACSIN1, ACTG1, P4HB, ACTN2, RAB4A, ENO1, PFKM, KRT5, STXBP3, CKMT1A, TUBA1C, ALDOA, EZR, HSPA1A, PFN1, CLTC, NME1, PRDX1, GDI1, ACTN1, TFRC, GNB5, GNB3, RAC2, ACTA2, HSP90AB1, GNB2, FKBP3, RAB6A, KRT6B, ARHGDIA, ACTN4, MYH1, ATP2B1, CPNE1, PDE6D, FASN, PKM, GDI2, TUBA4A, SNAP23, CHMP4B, UQCRC2, TPI1, YES1, AP1B1, RAB5A, CAMK2A, NIPSNAP2, GSN, S100A9, PEBP1, HSPA6, S100A8, RAB1A, NIPSNAP1, PGD, DNM2, MDH1, TUBA1A, RAB3D, PARK7, AK1, APOE, YWHAH, HSPA1L, PRKCA, STX4, VAMP2, IDH3B, HSPA2, ACTB, PPP3CA, PPEF2, CALU, RAB7A, GLUL, PRKD1, JUP, PDE6C, MAPK1, AHCY, TUBB4B, YWHAG, GAP43, DCTN1, CFL1, ATP5F1B, PRKCQ, ATP5PF, ADK, RAB3A, PAFAH1B3, CCT3, NCALD, TUBA1B, VIM, YWHAQ, PDIA4, CAMK2D, PAFAH1B2, ATP1A1, CALML3, ACLY, UQCRC1, ATP1A3, HPCAL1, TALDO1, ARL1, VAMP1, ERP29, GPI, FKBP4, UCHL1, ROCK2, TUBB2A, PRKCB, PFN2, CASP8, HSPA4, ARRB2, CCT8, TUBB3, AIFM1, RAB8B, HSPA9, PRKCE, PSMA6, VCP, RCVRN, PGK1, YWHAE, NME2, TCP1, CHMP6, PDE6B, RAP1A, HSPD1, TPM2, EPB41L2, SKP1, GNAT1, YWHAZ, HSPE1, MDH2, RAB11A, RP2, SYN1

Column: msb201183-s5.xls-Sheet2-Unnamed_4
Caption: Supplementary Table S4Structural evidences from X-ray, homolog structures, 3DID and InterPReTS
Genes (177): PPME1, TKT, ACTB, TUBB4B, HSPA8, YWHAE, UQCRC1, CYCS, NIPSNAP1, CHMP4B, YWHAH, PPP3R1, HSP90AB1, JUP, RAB3A, ATP5PO, YWHAG, NSFL1C, RCN1, CAMK2A, MYO6, AP1B1, HSP90AA1, AIFM1, PRKD1, PGD, CKM, MAPK1, AK1, CPNE1, RAB11B, PRKCE, DCTN1, YWHAQ, RAB6B, TUBA4A, ATP6V1B2, IDH3A, PRDX3, APOE, S100A9, PDE4B, YES1, AHCY, GFAP, PRKCQ, RAB2A, RAB9A, SYN1, ACTG1, HPCAL1, NME1, CKB, CDC37, HSPA4, RGS9, PRKCB, HPCAL4, GPI, RAB35, GNB3, CTNNB1, TUBB1, KRT5, PDE6C, FKBP3, GAPDH, ARR3, PRDX1, PEBP1, CCT2, YWHAZ, TUBA1C, ATP5F1C, HSPA5, ACTA2, ATP1B1, TALDO1, ARHGDIA, CCT8, PACSIN1, MYL6, P4HB, ERP29, ATP5F1A, HSPA9, PARK7, RAB7A, GNB4, ACLY, FASN, CALM1, VAMP2, MDH2, VSNL1, PFKL, GDI2, ACTN1, GRK1, MKNK2, ARRB2, RHOB, CASP8, PPP3CA, GNB1, ACTN2, LDHB, CYC1, GUCA1A, PGK1, HSPA6, VCP, TPI1, RAB11A, S100A7, CLTC, PPIA, PDIA3, RAB8B, TUBB2A, CTNNA1, GNGT1, MDH1, HSPE1, ENO3, NDRG1, PDE6G, MYL1, GLUL, RAC1, SKP1, ATIC, NIPSNAP2, TUBB3, HSPD1, ATP5PF, PRKCA, CALML3, GNAT1, GNB2, ADK, DNM1, ARL3, TUBA1A, RCVRN, HSPA1L, GDI1, TPM1, CCT6A, RAP1A, PRKCD, NCALD, PSMA8, VIM, CKMT1A, STX4, CCT3, CAMK2D, RHOA, ATP5PB, TUBA1B, RAB1A, EZR, ALDOA, PSMA6, HSPA2, PAFAH1B3, TF, TUBB, ATP6V1A, NME2, YWHAB, ARL1, TCP1, PKM, FKBP4, SPTAN1
